Paper: PMC7581877
Source: Rummagene, which extracts columns of genes from supplementary tables. Genes are given as human symbols even where the study used another organism, and not in the table's order.

Column: main.nxml--Gene
Caption: 20 probes with the highest relative feature importance in this model are reported in **Table 2**  Top 20 machine learning identified CpG sitesPAX3MYLKTEAD3PRDM16NTN5/SEC1PDOCK11EXD3MYCBPGSTT1MAF1SETDB1LOC728743KCNMA1CYYR1KNTC1
Genes (14): LOC728743 EXD3 SETDB1 PAX3 KCNMA1 PRDM16 KNTC1 TEAD3 MAF1 CYYR1 GSTT1 DOCK11 MYLK MYCBP

Column: mmc1.docx-0-Gene
Genes (83): HMGCR MYLIP BRCA2 ANGPTL3 FADS3 TIMD4 ILRUN LDLR UGT1A1 PXK MTARC1 SPTY2D1 CERS2 PPP1R3B ACAD11 EVI5 STAP1 TRIB1 DLG4 APOA1 A2ML1 PHC1 OSBPL7 HLA-DRA ABO RAF1 CETP DNAH11 FN1 NPC1L1 ABCG5 TOM1 VIM FRK PHLDB1 MAFB LIPA FAM117B FADS1 ST3GAL4 CSNK1G3 LRPAP1 APOH ERGIC3 ASAP3 PRKCA KCNK17 SORT1 PLEC RAB3GAP1 VLDLR PIGV HPR LDLRAP1 HBS1L SOX17 ABCG8 CYP7A1 APOB MTMR3 PCSK9 FADS2 BRAP CILP2 NYNRIN ANXA9 INSIG2 HNF1A IRF2BP2 SPTLC3 APOE ABCB11 EHBP1 CUBN LPA SNX5 GPR146 MAMSTR CMTM6 HFE GPAM TOP1 NR0B2

Column: mmc1.docx-1-Gene
Genes (97): GSTT1 CFAP58 AMD1 DGKD UPK3B PRDM16 MYH13 NLRP1 PHF13 NADK2 PM20D1 GGT7 MICAL2 P4HA1 CYFIP1 LIN7B NOTCH4 FAM8A1 MYLK NALF1 RNF169 ITCH ARHGAP42 BCL11A PIGZ PLEC ALOXE3 MYH10 PRTFDC1 KNTC1 PAX3 COL21A1 PNMA5 PADI4 CCNDBP1 ZNRF2 LCE1C ZDHHC9 ABLIM1 PPIAL4A PSMD5 NXNL2 ABLIM3 P2RX1 DOCK11 PLPP4 OR2L13 VPS28 NPAS3 CYP2E1 GRIK4 EXD3 BTNL8 SYNJ2 TEAD3 TP53 LAMA4 MTRF1 OSBPL1A ABLIM2 ARMC8 CYYR1 CBLN1 UBR4 TVP23B ERICH1 POTEF LDB1 INSL6 MMS22L POLE TEX30 GTF3A RNF145 PRKCZ SETDB1 ARRB1 MAF1 PIGQ WBP2 MYCBP KCNMA1 ZFAND2A SPIDR LOC728743 ARFGAP3 ZNF718 BABAM2 KIF19 ZNF565 NRCAM SPTBN4 RASGRF1 WAC ACSL4 FRMD4A WDR25

Column: mmc1.docx-3-Gene
Genes (27): LIPC LDLR APOE APOA1 ABCG5 PCSK9 LPL SCARB1 ABCA1 STAP1 LMF1 APOC2 LCAT MTTP ABCG8 LIPA APOC3 LDLRAP1 CYP27A1 CETP GPIHBP1 APOB ANGPTL3 MYLIP SAR1B APOA5 LIPG
